Paper: PMC12172364
Source: Rummagene, which extracts columns of genes from supplementary tables. Genes are given as human symbols even where the study used another organism, and not in the table's order.

Column: 13148_2025_1911_MOESM1_ESM.pdf-0-UCSC_RefGene_Name
Genes (176): APOM, PSORS1C1, ZFPM1, SYTL3, ANGPT4, TIGD4, ANKH, TRIB1, SYT8, EVX1, STAT5B, HPD, FOXB1, SURF4, MICAL2, ABCA1, DIO1, TCF7L2, CHID1, TMC1, MATN2, RBBP8NL, POLR1D, RNF220, TBC1D16, TLK1, GSE1, TPSD1, IQSEC3, CARD14, KLC4, ECE1, FAM110A, MAFK, DPH5, ADCY4, RHOT1, DGUOK, POU6F2, MAD1L1, DDN, CBX4, EIPR1, NXN, PDXK, TTC7B, NFAM1, RASD2, ZBTB17, NR2F1, MLLT6, CPQ, DTNB, ITPA, MYL10, GASK1A, RALBP1, PRKCZ, PVR, SGCE, FGGY, TDRD10, PDCD1, STEAP4, TMPRSS13, STC2, SKI, FOXN3, ZC3H12D, SPEG, WDR35, EPAS1, UVRAG, CLN8, CACNA1C, NCOR2, SLC22A8, EGFR, NRCAM, CRACDL, OTULIN, CEP170B, ALPK3, DAGLA, CLPTM1L, TFAP2B, LRP5, PCMT1, LHX9, OSBPL10, SSU72, SLIT3, COA1, ORAI1, LIPH, MYO7A, SPSB1, SACM1L, BICDL2, SDCBP2, GPR108, ZNF678, PHOX2B, SRPK2, SYT11, JPT1, ALPI, RPH3AL, MLLT3, NECTIN2, GALNT16, PALM, TRIO, IRAK2, MTHFSD, MAN2A1, TBC1D14, SLC12A7, SALL4, TMEM131L, HDAC4, ANKS1B, SEMA6A, RNF144B, DCTN1, KATNIP, AGO2, FCSK, SLC13A2, PITX1, SAP18, SUMO3, SLC12A8, SKOR1, GSTP1, FANCG, CSTPP1, SAYSD1, S100A3, S100A5, PNOC, FCAMR, KLF2, LHX2, ZFAND3, ITIH3, GABBR1, NFIX, CBFA2T3, GRIK2, TMEM82, FRMD4B, MACF1, GALNT2, MTMR7, ITPR2, AQP1, TALDO1, AGAP1, WNT10A, IRF2, TAS1R3, ARHGEF3, SVIL, EXOC4, CASP8, GPX4, SATB2, ENTPD3, SLC34A1, APOA2, TRIM15, AMPD2, COL26A1, TRRAP, ESR1

Column: 13148_2025_1911_MOESM1_ESM.pdf-1-EGFR
Genes (70): DCTN1, GSTP1, PDXK, CBX4, S100A5, TIGD4, LIPH, MAFK, TBC1D16, TALDO1, SACM1L, TRIO, FCSK, TLK1, CASP8, NCOR2, WDR35, DPH5, COL26A1, TMPRSS13, ZFAND3, ARHGEF3, GSE1, MTHFSD, AMPD2, SAP18, CACNA1C, TRIB1, CPQ, TPSD1, ZNF678, SYT8, RPH3AL, RHOT1, UVRAG, DGUOK, DTNB, SYTL3, JPT1, CBFA2T3, MLLT3, AGAP1, GPR108, HPD, ITPA, HDAC4, PVR, NECTIN2, ECE1, RNF144B, MLLT6, SSU72, ANKS1B, SGCE, SRPK2, AGO2, IRAK2, SURF4, SAYSD1, TAS1R3, SATB2, RBBP8NL, DAGLA, CEP170B, ITPR2, GPX4, RALBP1, MICAL2, SEMA6A, ADCY4
